Source: Rummagene, which extracts columns of genes from supplementary tables. Genes are given as human symbols even where the study used another organism, and not in the table's order.

Genes (6): CDH1, CDH2, COL1A1, SNAI1, VIM, ZEB1
Column: ijms-27-01194.nxml-Table_2-Unnamed_4

Paper: PMC12897294
